Paper: PMC5105168 (part 2 of 2)
Source: Rummagene, which extracts columns of genes from supplementary tables. Genes are given as human symbols even where the study used another organism, and not in the table's order.

Column: ncomms13347-s2.xlsx-Affected_or_bound_in_293_cells-Unnamed_4
Genes (649): TRPM7 EML5 TUG1 ENKD1 SLC25A25 ABCA5 NCOA2 MYOM2 TIAM2 SYNE2 GOLGB1 HERC1 WDR48 NDUFV2 DYNC1H1 UHMK1 RNF157 USP49 ZNF521 ATG101 SACS HAPLN2 ATP13A3 WDR6 SUN1 CFAP69 CREB5 USP45 CENATAC ERVK3-1 RLF DESI2 TK1 SRCAP MYO9A PRICKLE4 CENPF STARD9 EZH1 NBPF1 ACSL4 TUBGCP6 RALGAPA1 SZT2 SLC30A6 TEX15 NPNT DDA1 CCDC24 CLIC4 PCDH9 ADAMTS7 STAG1 ROCK1 TMEM260 NEMP1 BRCA2 CUX1 ERI3 TNIK COG3 RC3H1 FANCD2 ZNF417 CEP120 CD82 DOCK4 ADAMTS9 PPP1R12A ZFX JMY DBR1 PITPNA SLC37A3 TLE5 MMS22L PTBP3 MFAP3 SLFN13 GNAS SOX5 MPDZ MED13 CEP170 COMMD6 LRRC58 AKAP13 RBAK THOC2 NPIPB6 CRBN PGAP1 PRDM2 KHDRBS1 PSMA2 ZNF275 DNHD1 PLEKHH1 LIFR USP34 GLG1 SENP1 DOCK9 DOCK11 USP24 SORL1 PRR14L OBSCN EDEM3 GTF2H2 MACF1 ANO10 EGLN2 HOOK1 TARBP2 BRWD1 FRAS1 NF1 RENBP BLTP1 RFPL4AL1 PHIP NOTCH2 CELF1 ATP11A ZNF778 LRBA PDLIM5 SAP30BP IRAK4 TMPO DICER1 CDK6 ANKFY1 ALPK1 XPNPEP3 PNKD PSME4 TPR SLC7A6 STON2 EXOC2 LRRK2 PDPR TSSK6 INTS2 FAM185A CXADR PPFIBP1 DDI2 UGT8 ECPAS TRRAP ANLN BTN2A2 SYNE1 KNTC1 PRKDC TSPOAP1 SLC4A7 VPS13A SLMAP MLLT10 MAN1A2 ERC1 ASH1L SCN9A CNTNAP1 PCGF5 RANBP17 YTHDF3 MDN1 DENND2C PSMB5 ZKSCAN1 SEPTIN9 ST8SIA1 FNIP2 FBN2 STX8 MICAL1 HEATR1 TAF1 SLC12A6 KMT2D MAPK7 FBXW7 OPHN1 DST ANKRD26 GON4L KIF14 PLEC STAG2 SAFB2 DDX39B USP54 CEP192 SVIL PTPRD RREB1 CPD MSH5 KIF1B MYSM1 RPS14 TCAIM RORA ZNF793 ZNF461 SLC2A11 TBCK ATR ARHGEF12 ZYG11B GNB2 ZSCAN12 CEP350 IL6ST N4BP2 CEMIP2 PIKFYVE NXF1 MTM1 VPS13C TULP4 MTOR TEAD1 VPS13B TTLL3 CEP290 ENGASE STAU2 RAPGEF6 ZNF638 FAT4 SESN3 PBRM1 ARTN EEF2K DENND4A PEG10 ZNF143 ATP8A1 ANKRD52 MYB BEND7 RC3H2 NIBAN1 NIPBL RHBDD1 BLTP3B ZNF782 DNAH6 LEO1 WNK1 BBS7 GALNTL6 DOCK5 STOX2 PCF11 TGFBR3 NR3C1 DMXL1 GOLGA4 BIRC6 PLXNB1 SETX BTF3 VPS13D SCAF11 ZNF106 LRRIQ1 NEK1 PRRC2C FARP2 RALGAPA2 DTNA PLCXD2 HNRNPUL1 MDM4 ZNF28 ZNF141 LRRC7 FRMD4B SIRT7 ARSA ANKRD17 DIXDC1 SON NRCAM CDKL1 IFT80 AHNAK SARS2 CACNA2D1 HOXD8 TUT7 ABCC6 ADGRV1 RASGRP3 NT5DC3 PPHLN1 TACC1 NAIP FLT1 PLXNA2 NAV2 SLC38A2 CELSR1 ZNF292 TASOR LYST CEP44 SUZ12 ZNF345 USF3 HPS5 ITPR2 C1S AFDN RUNX1T1 PSD3 GEN1 MGA CYP39A1 GABPA MTSS1 ATM SLC7A2 DPY19L4 LNPEP SLC11A2 PIK3R1 IREB2 SRRM2 ACADVL COMMD3 CHD1 AMOTL1 TSPAN31 TCAF1 MAPK11 MYO5B MAGED4 CHD2 FRYL SNX17 NEDD4 DNAH14 UBR1 TAGLN MECP2 ZNF808 ZNF701 LCOR FAM111A KLF3 EPG5 NR2C2 CALML4 PLEKHA8 DNAH1 FAM86B1 RTKN2 AP4E1 IFT172 NFAT5 SETD9 TSC1 BTNL9 EFR3A RELB UACA TRAF3IP2 CCDC88A BEST1 NCOA3 UTP20 PHF24 MZF1 CLASP1 NDRG1 PRICKLE1 DCLK1 ASCC3 ICE2 MCF2L SARM1 UBA52 ZNG1E MBTD1 HIPK1 PRICKLE2 SFT2D1 CRELD2 HECTD1 CORO6 ARSG AFF4 ARFGEF1 DDX19A SLC25A29 SETDB1 SNX6 ABCA2 KIF16B MIB1 KATNBL1 MINDY2 UBR4 FBXL5 RNF213 ZNF518A DIAPH1 LAMA1 HMBOX1 FBN1 TNXB CDHR1 MED12L NUP107 SLC35F5 RICTOR CLIP3 PTPN13 APAF1 ZZEF1 ABHD16A APC CCNT1 DCP2 FANCI QKI KMT2A MBD5 ALMS1 IQCH NUDT9 SETD5 RBM23 GPATCH8 USP8 ZNF717 MKI67 DYNC2H1 VPS9D1 COL27A1 HIP1 FKTN USP9X RNF207 ZNF124 MAP6 CCNT2 NAA16 RYR2 GAS2L3 RIF1 NPR2 TMTC2 MAGI3 ZFYVE9 CHD7 BTAF1 LYPD1 CLTCL1 GUCD1 ZKSCAN8 HERC3 CCDC18 NSD3 ADGRL2 PUM1 ADGRL3 DNAJC13 LTN1 MET BLTP2 ZNF451 CHID1 DMTF1 POFUT3 OXR1 AKAP9 RASGEF1A MICAL2 SLC25A6 TENM3 NUBPL NUP214 TYMP ZNF544 IRGQ GUCY2C CHD9 TRPC3 STK4 GDAP2 MARCHF6 MRPL3 ZMYM3 ZBTB38 CDC42BPA DNM2 DENND5B DPP8 CSNK2B DMXL2 UTRN ZBTB41 PRR4 DPY19L3 ZNF197 SECISBP2L JCAD NOMO3 PTCH1 ASRGL1 ZC3HAV1 DOP1A MORC2 LRP1B MYLK PTPN14 CPS1 HMOX2 KCP TMC6 TBC1D19 PHF14 MTR CLIP1 AKT3 FGD4 MYCBP2 RPL32 ERN1 ANO6 UBR5 NEIL1 PLEKHD1 CNNM2 CEP70 ZFYVE26 TRIO PCDH18 MDM2 NKTR MAPKBP1 WWOX PPP1R13B ATP6V1A TEX264 DSP FAM13A SNED1 GLS KPNA5 KAT6A INPPL1 MEGF8 PIK3C2A KDM6B BPTF OSBPL8 KIDINS220 CEP135 PEAK1 EEA1 MC1R CNOT1 BRMS1 DIS3L2 CXXC4 PGK1 FOXN2 NUP205 TRIM10 UBN2 PCNX1 TIE1 TASOR2 LAMA3 ZNF260 PCM1 ITSN2 PLEKHH2 CELSR3 ROBO2 CENPE BRWD3 MED13L OAZ3 PRPF3 ERI2 RANBP2 IQGAP3 BOD1L1 ZNF652 KMT2C RHBDF2 MTHFSD IGF2R ACYP2 NME4 EML1 TBX19 BDP1 ZNF714 SLC44A1 IQGAP1 ACAD9 ARID4B TFDP1 ARFGEF3 SBF2 ANO8 ARID1A MTCL2 CAMTA2 ITPR3 ANK3 FAM91A1 RUNDC3A DDX17 CASP8AP2 CHD8 SDK2 LGALS8 PHF3 LMNB1 TDRD7 UQCR11 LDLR HERC2 HUWE1 CTDSPL UNC13B PLCB1 THADA BBX FYCO1 ATRN HECTD4 SMG1 KPNA6 SPTBN1 HSPB1

Column: ncomms13347-s2.xlsx-Affected_or_bound_in_293_cells-Unnamed_7
Genes (1473): TP73 CTNNB1 CDKN2A TMEM181 ANP32B ZDHHC16 TPD52L2 CSNK1D FDPS HMGB1 RPP14 SLC2A8 PCBP2 NDUFB7 UBA2 QRICH1 MAVS TRIM24 DIP2A EIF5A FKBP5 MMEL1 TTC38 SAT1 DRC4 CSDE1 LPIN1 NAXD RAB35 GIGYF2 ZFAND5 WDR70 TAB3 DPYSL5 CDC45 DLX4 YBEY TNIP2 BCL7A AKAP1 GPAT4 VKORC1L1 SIPA1L3 ZNF620 POFUT2 PACSIN3 TRA2B FAM13B PLBD2 MYO15A DIP2C COX4I1 USP25 LZTS2 SCAP ASMT CARD10 DOP1A SRM PRSS53 PAX6 CCDC154 RINL NPM1 THSD4 ABTB1 RPL22 PI4KA RASEF POLE2 TFAM CACFD1 ZNF138 ZBTB21 PPIAL4D MOB2 SESN2 YIPF2 BAX OVOL3 SULT4A1 GAREM1 MALSU1 SFMBT1 TMEM259 RPS16 TRIR NBPF15 CLN6 DYSF NAA60 RASA4B KDM5B ELP1 RPL5 MTG1 ZNF607 INPP5A WNT3 MIER2 CNNM3 RTEL1 TXN PKN1 CDC42 PLA2G4C SLC25A25 TMEM18 DENND4B ANKLE2 ZMIZ2 BAIAP2L1 FUT8 MRPS25 AMD1 CELF2 FSD1 CEP192 TOM1 PSMC1 NHSL3 TPRA1 ZIC5 ZNF536 RIT1 CBX4 SAE1 EP400 IDI1 JMJD7 ZNG1B PDXDC1 RPS14 EPHA7 FOXD4L1 TYRO3 DNAH14 HERC2 CDC25C SZRD1 TTLL12 ZC3H11D FLII RHOT2 NSMCE4A CAND2 SPTSSA CSF1R TPGS2 SLC71A1 ASIC3 ANKRD27 RASA3 RNF10 PLXNA1 GRID1 C4orf36 ABCC4 SIRAL2 C1QTNF7 DNAJA2 G3BP1 TOMM7 PSMA8 RNF4 HUS1B DGKH MAT2A SSNA1 TCF3 TNFRSF4 B3GNT9 UBE2L3 RASSF2 KLF16 NTHL1 RPL26 OCIAD1 CBS HFM1 ADAMTSL3 NDUFA11 UPF1 BTRC SLC25A39 APOE TSC22D3 TAF6L MTA1 ALG13 KRABD3 COQ4 EIF3K CLPTM1L ZNF274 SLC38A8 TXNRD1 EPB41L3 RHEB LSM4 HIC2 KHK LBR GMNN SMC4 EVA1C TNS2 CHTF18 DIS3L MAGI1 NMB TOP3B TFCP2 CAMKK2 FAM91A1 INPPL1 ASXL1 GAPDH SLC35G2 ATXN10 POC1A NBPF10 ABCF3 TOB2 NUBP2 CYBA C12orf76 PPARA RPL38 OAZ1 CCN4 FGFR1 NEDD4 MAGOH AVL9 MTFR1L UIMC1 CARS1 ANAPC7 SAR1B LONP1 EWSR1 TGIF2 CLCC1 DHRS7B TMLHE DEDD2 DCAKD SLC7A6OS MNX1 NECTIN2 PCGF2 AAR2 TFAP2A INPP5B RGSL1 YY1 RGPD4 SCARB1 ZNF451 ERCC3 ZMYND19 PBLD MACF1 NRXN3 FRMD5 ARRB2 ZNF696 KHDC1 PMAIP1 ZNF316 CLUH RAPGEFL1 AP2A2 POU2F1 PTDSS2 SPHK2 TMEM147 PGAP6 PHF2 RPRD2 SLC44A2 KLF2 C19orf33 C1orf174 FKBP8 CTCF CCT5 CCDC90B RPS4X AKR1A1 KLHDC4 TBC1D10B SCRN3 AKAP8 YY1AP1 UNK VDAC3 NCLN TEDC1 FANCG CDC25B CDC42BPB ARHGAP22 PES1 UBE2I KANSL1 CLN3 TPM3 NOP14 PCNP PNRC1 GREB1 WDR27 PA2G4 ZNF862 TMEM267 SMARCD2 TEX22 TIMM50 KLF11 SLC3A2 PCSK6 ST6GALNAC6 MED15 CSK TANC1 BTBD2 DPP6 CEP104 E2F3 DNAH1 CHD9 GPC6 COQ8A NEDD1 RBM20 SLC25A16 PGLS GRSF1 BSG ANAPC5 GMEB2 RABGAP1L ARL8A PAFAH1B1 CALM1 DYRK1B ARPC5L BCAR1 DSN1 CDK10 ZNF576 RBX1 GNB3 HNRNPUL1 FAM50A GOLGA6L9 FLYWCH2 HHAT STC2 CFL1 MAP6D1 NPDC1 LENG9 LDLRAP1 ZNF251 MAP1LC3A CHFR ZNF514 GNAI2 ATAD3B MXRA7 INSIG1 GCC2 GAA MCM5 ESCO1 INPP4A RBM39 DTNBP1 CALM2 FERRY3 RANGAP1 NSMF BRWD1 KXD1 UCHL1 CERK MAFK KPNA2 CCDC57 ARHGAP33 TRNT1 NFKB2 MAP3K10 ERBB4 CCNG2 PPP2R3B UBQLN4 MYBPC3 YJEFN3 OCA2 FSTL4 WRAP73 RPUSD3 D2HGDH SMOC1 GGACT OSBPL9 ZNF354A DNMT1 FAM131A ISCU SYMPK EXD3 IL6ST RBM14 ARHGEF28 SPC24 DACH1 LAS1L KBTBD2 DGKI GATAD2B DNA2 VRK1 PRKAR1B ARFGAP2 LPAR6 CAPN12 CCDC102A TRIM11 USP1 RPL31 AGPS CHERP NIPSNAP1 SIMC1 CLK3 GHITM POLR3H STMN3 FDFT1 POLR2J CDC16 BMI1 CEP170B CLK2 DOT1L TRIM28 ATRX STK25 NME2 NBPF9 DTX2 FOXA1 NPLOC4 BZW1 LETMD1 SYNGR1 ANKRD13B SPDYE5 NPIPA8 ZXDC RPS15 SRSF7 RNF223 ZNF639 TBC1D22A TBL3 COG7 PDXK SPACDR PALM PHRF1 DNAJB6 PRMT2IP PSMD6 FGFR3 SUMO2 TMTC4 FBXO3 GLS GDPD2 RASSF3 RRP7A CASTOR2 GINS1 KDF1 WDR4 KIAA1191 NOC2L AGAP9 BASP1 ATP2A2 CFLAR GNB1 PLEKHA6 TMEM240 NUCKS1 ACLY SPATA33 UFSP1 DVL1 MRTO4 CEP95 MYBL2 WASF2 SPP2 CRIP2 TSC2 ESRP2 CBARP LRSAM1 ACOT7 ICAM5 NBPF12 NAIP ACTN4 ARRDC1 HAUS1 ZNF711 RGPD3 SMYD3 SACK1C P4HB RAB40C ZNF554 FGF18 PHF19 CHST11 DEF8 ZNF30 NUP205 TINCR RBCK1 NAA25 SYNJ2 ZNF608 UBAC2 RPS15A DUSP7 ZNF512B KMT5C MAEA ZBTB4 RCC2 RAB12 DCUN1D1 CARS2 NCAPG2 FOXC1 RPS19 KIF1A ISL2 CAMTA1 MTHFD1L ZYG11A TMEM120B RPL36 ASNS TAF1 NDUFS7 INTS1 ZNF587B TUBGCP3 IKBKG ZNF24 ATP13A1 GDF1 RASD2 KPNB1 ORC6 BCL2L11 GLA KIAA2013 ATP7B EHD2 ERGIC1 ZNF133 LNPK BRI3BP ACTN2 UQCRH RUSF1 PRKACB HJV GSG1L CLSTN1 PTPRS LARP1 PTPRG HAGH ARL6IP1 RNF34 GATAD2A TXNRD2 CPXM1 PRCC LMTK1 NCAPD3 YDJC AP1M1 SMN1 NXN RRP12 GATD3 RPL13 DDX17 ZC3H7B SSR4 SHOX2 ARL14EPL CYP4V2 AKT3 ADAMTS1 RPLP0 AHCTF1 SYNE2 C6orf136 CENPF FARSA PPP1R26 RPS27 RPLP1 WDR62 SIVA1 HNRNPM SPCS3 MRPS26 SEMA6C RPS17 HSPA4 OSGEP ZKSCAN1 RPN1 ZNF623 COPS7B SUPT5H ARMC10 PANK4 CATSPER2 CRK NASP C20orf204 JAG2 RRAS ZNF324B PTPN11 NR1H3 MLLT6 LUZP1 YWHAZ ZNF598 VDAC1 HNRNPF AGAP3 ZNF793 LMF1 YWHAE VPS53 COMT POLE ABTB3 MTCL2 WTIP UBE3C ABHD17A MYH9 UBAP2L RUVBL1 RPS13 DCAF8 AMPD2 KMT5A MMP17 P4HTM EIF4B LY6G5B CXCR6 XYLT2 ARL17A CCT2 GLT8D2 TNFAIP1 GPR173 FAAP100 STK26 SYNGR3 TMEM42 EXO1 F2RL3 HNRNPL TNKS2 MELTF CCDC12 ZNF511 STAG1 DNAH17 ITGB4 MC1R NDUFAF4 GMDS TUBG2 PABPN1 F7 PPP2R2D CSE1L WDR37 LIMK2 TNK2 ATAD3C RPS7 LSS RNPEPL1 BAIAP3 CCDC124 SMPD4 CBX3 AGO4 LACTB2 RPL9 IFT140 PRKAR1A SNAPC4 ANKRD61 LDHA BANP RGPD1 MACIR XIAP FOXK1 RRM2B SPPL2B PRMT1 FUS AGRN PNPLA2 PPP6R3 SYTL2 HSD11B1L PABIR3 TMEM210 ATP5F1A TPCN2 SPDYE8 MCAM COQ3 PTRH2 UBE2G1 RNF213 KEAP1 PLEKHH3 NUDCD3 TAF4 NKX3-2 TAF15 PRPSAP2 DUOX2 ODF2L GPHN KIAA1586 DNPH1 MARCKSL1 GEMIN4 RHOF ULK1 ADGRG7 CASZ1 DNASE1L2 CTPS1 RNF126 TFAP4 UNKL FBXO17 ZNF354B BRIP1 ATF7 PAM16 HYKK LRRC43 DBF4B ZDHHC8 MAP2K2 ASAP1 NACA ABCD4 CERCAM RFX1 SMUG1 SFSWAP CUEDC2 CHSY1 BRF2 SREBF1 COL8A1 UBTD2 TELO2 BLVRB TXNL4A IQGAP3 SCRIB AIMP1 ZFR CLIP3 MRAP RHPN1 PLD6 WDR13 MIER3 FAR2 DYNLT1 PRMT3 C8orf82 E2F5 RNASET2 CDH24 FBXL3 SEPHS1 PRPF38A COL23A1 SCAMP4 PTK7 PGD TMEM182 EIF2S2 HACL2 NFKBIB ERCC2 RCC1L ABCC10 MAU2 LTBP4 CHD4 DKC1 TARBP1 ZNF76 GTPBP4 ARRDC2 COA6 INTS15 MPP3 RPL30 CPLANE1 IRAK1 NDST1 IL17C ANKRD10 ATAD3A DIP2B MSL1 AP5Z1 ATP5F1D MYDGF NPIPB9 GZMM SEMA4C COMTD1 GPSM1 LSM7 GLRX3 WWC1 MNT CC2D1A TMEM63A SOD1 DAG1 PPARGC1B ZNF384 NUFIP2 EIF4G1 TSSK6 BCAT2 SRSF10 BRPF1 NUDT19 DOCK5 GTSF1L DHX37 FAM234A RCN1 ATXN2L TBC1D3F MSANTD1 OTUD5 CAPZB FAAH HOXA6 POLR3E PLEKHD1 IL13 MKNK2 KLC2 TTYH3 SHC2 TOR1A PRR14L UNC13D CACTIN DBN1 TMEM191C UQCRC1 PRKDC CCAR1 GOLGA3 LMNB1 UPK3B TYSND1 DDX24 RIC3 AP3D1 PUS7 POLA2 ARGLU1 ZNF750 LMNB2 ZNF84 TSSK3 FANCA CERS2 GET4 CAPN1 NKX6-1 DPH7 CIC ZFP64 ILF3 PEBP1 HIRA IZUMO4 FNDC9 SIX4 AGPAT3 DGCR8 SULF2 ARFGAP3 SLC38A9 PYGB CAMK4 ZNF700 RPS24 MICAL3 POLR2E SUZ12 LARP1B PIK3C2B PDE4DIP U2AF2 SELENOW WBP1L PLXNB1 PTP4A1 BCAS3 ZNF276 RER1 AKIRIN1 GRAMD1A NPIPA1 THRAP3 ARHGEF10 ELP6 CD226 DZIP1 SDSL POLB TKT XRCC3 UMPS CUX1 VWA7 EPN1 MTDH NUP85 ADCY3 SHF OAT CD320 LDHB SH3BP1 RPL12 LAMA4 RPS18 MFN1 UCK1 HNRNPK TMEM135 SPINK7 TRAPPC10 TPSG1 NAP1L4 SERTAD4 TARDBP DOLPP1 KDELR1 RASL10B NCBP3 CDCA4 DYNC1LI2 P3H3 KIF7 SIN3A NFYB PDAP1 ELAC1 NDOR1 NPIPB3 NFATC3 DYNC1H1 SLC25A43 METTL2A PDE4A NPIPB5 AMN ZNF282 PCYT2 STIP1 C2CD4C TRAP1 PSMD11 DFFB SIRAL1 LRIG2 INO80E LETM1 UBE2K ZNF337 GRK6 MYO19 SLIT2 RBM5 DHX34 ZNF180 ERC1 PGM2L1 KNTC1 TCP1 PLPP2 SUN1 SERHL2 WFIKKN1 CDK1 SYNGR2 PTMS LUC7L PPIA LSM14A RPL6 ATP5MC1 TNFRSF6B PDCD5 DOCK3 ZNF814 CLASRP BTG3 MPG SLC35F1 ADSS1 TRAIP ENTR1 UBA1 ZNF875 DCTD SLC45A1 SYTL1 PTPN9 GLB1L2 PABPC1L SRSF4 SIM2 CDC42EP1 DNASE1L1 MAZ ARID3A FAM20B ZNG1A PAIP1 SYCE2 ZZEF1 PLXNA3 HERC4 PRKRIP1 NUTM2G EED TTC3 NINL B4GALNT3 LTBR ATP9B CROCC MED10 SLC7A5 BICD2 GAL RNF157 R3HCC1L SNU13 SOX15 DYNC2I2 NPIPA5 ATXN2 FNTA YBX3 PFN2 AKT1S1 USP22 PRKG1 SLC25A27 CHAF1B NAP1L1 TMC6 TMEM160 RSPH6A NOLC1 HHEX PCBP4 LGALS9 PKNOX1 RAB7A EIF1 GTF2IRD1 CNOT3 NARF EFCAB6 TNPO1 NOXRED1 EIF3G BCAP31 PDE8A TMEM80 TCF25 NACC1 SMC1A SLC19A1 TRIP13 CLEC12A SSBP2 RPL35 UBE2S FAM86B2 PLS3 C17orf107 PIP4K2B LCLAT1 FHIP2B PAF1 DHX9 ORAI2 AACS DMKN UACA TACC3 SAPCD2 DNAJC5 HGSNAT MCFD2 OTUD7A CSNK1E KHSRP EGFL7 UBE2J2 PARP1 GLIS1 SLC35E2B FAM156A NUP210 CARD19 WNT5A ZFYVE28 IFI27 NUDT14 SH2D4B RPL27 NIBAN2 GOLGA8A RPL29 XPO1 C2CD3 MCM3AP SRFBP1 SPDYE6 CDH8 ZNF420 PRKCZ CTBP2 PDIA2 GARRE1 RBM3 PGAM5 VGLL4 HP1BP3 ZNF419 SMG5 PI16 CERS5 CYSLTR1 PHYKPL ASCC2 NUMBL STARD8 BACH2 PTPRD CD46 GCN1 ZDHHC11 TNRC18 PFKL NFE2L2 SERPINH1 CKB ADISSP MYLIP NDUFV3 CTXN1 DNAJC1 PLAT PALD1 CPNE1 KDM4B GK AGAP4 MCOLN3 TECPR2 CTDP1 TBC1D3H DHRS12 HNRNPU TCTN1 TRPC4AP TRIO DEF6 ATP6V0A1 CENPV NYNRIN CHAF1A DHX30 LRRC41 ABR GPS1 NPIPB6 NOL4L GAS6 CYP20A1 SLC29A2 RPS10 SH3GLB2 WASHC1 RRBP1 NAA11 DEGS1 RBFOX2 MYO1B SLIRP PPP1R12C GMPS LRRC37A NADK ATP4B PEA15 DDRGK1 GOLGA8B MBD3 DCUN1D2 POLR2J2 PSME3IP1 PAXBP1 GPX4 ASAP2 ZNF292 KCNK1 ENTHD1 RPL37A HELZ2 AMDHD1 ENOSF1 PCMTD2 GMIP TRMU DGKD POGLUT2 ZMYM4 SSU72 DDX42 PPM1F TXNDC16 PRMT2 NAV3 IGF2BP3 SELENOO ALDOA SPDYE1 MZF1 KIF2C CREB5 SLC1A5 ZNF362 ABCB10 SMG1 MFAP2 QTGAL ERI3 BRSK2 EZH2 RXRA PPP1R10 AHCY FOXK2 MTREX PIN1 METTL2B PAXX CCZ1B RPL39 SIL1 AMDHD2 RRN3 MLLT10 PUF60 PTPN14 SPIRE2 FKBP4 RCC1 FLOT2 MTRR HDGFL2 CEP68 GGA1 VIPR2 ARTN CNIH4 ZNF224 CEP89 SDK2 NOTCH2 FAXDC2 RNF44 ZFP62 AGPAT2 USE1 TBC1D3G RILPL1 ANKRD28 CTTN ZNF787 SDC3 PPIAL4A MLEC RCOR3 KIF1B BABAM1 CES3 NBPF11 FBH1 RGPD5 KPNA6 BLOC1S6 ANKRD9 AXDND1 CANX GABPA XYLB ASS1 DOCK1 SCARF2 UBALD1 LDLR MAPK8IP2 EIF3B UBE2N PIGB U2AF1 ZSCAN18 PLIN4 RPS6 PPP1R27 NFE2L1 DUS3L PARP8 SCNN1D PIAS4 IFNAR2 SQSTM1 CLIP4 SBF1 UQCC2 RAB11FIP3 REST CCDC74A CCT4 PKN3 PLCXD1 NT5DC2 NKD2 LTO1 NSMCE3 TOM1L1 BRI3 GGT7 MAP3K13 RPL11 CHRAC1 TBX18 MYBBP1A RFXANK TBC1D8B RBBP7 MTX2 ADAR C16orf95 FAM111B ITGB3BP SMYD5 RGPD2 RPS21 FAN1 MYSM1 RPL34 KIF23 CNOT6 SEC61A2 RNH1 POLG AGO2 INCENP DDX1 MAP1LC3B RNF123 ACTR1B LRCH1 KANK1 RILP RPL32 ZBED5 MGAT4B PGK1 MRPS23 USP44 CNBP CHMP6 EIF4EBP1 SDK1 HDLBP L3MBTL3 B4GALNT4 DRD4 PITPNA ARID4B TBCA NSD1 TSSC4 C6orf120 STK3 ADAMTS20 REXO1 SV2C RPS26 PXMP2 C10orf95 LUC7L3 PHF10 PAPLN OTULINL PRRC2C FTL SMAD7 ARL17B UHRF1 PPP1R14C CDC7 IRF5 NVL TRAF4 ZNF486

Column: ncomms13347-s2.xlsx-Affected_in_mESCs-Unnamed_1
Genes (102): MPDU1 NAA20 NAV2 ARNT GK CUL4B CLUH POLR2J ATP5MC3 GPN3 MDH2 ATP5F1E METTL13 PFKP LSG1 MAPK14 ARPC5L RIOX2 RAF1 USP11 UTP14A MED21 TTC9C PSMA1 CDH1 MYO19 PRMT9 CRTC2 TCP1 MYO1B PCDHGA8 RPAIN UBE2M JTB ARPP19 TUBB4B NDUFV1 CDK9 MRPL58 DKC1 MAPK9 GPX4 TBC1D10A LASP1 RPS10 LRP2 CSNK1E YARS2 CRELD1 DUS2 PEX1 NDUFS3 FKBP4 RNF220 ZCRB1 MAT2B PTPA MTX1 HSPE1 COQ7 NT5C3B AHCY TMEM234 MAP2K7 RBM22 ACTB RASGRP2 CAMTA1 ERGIC2 TARBP2 LSM2 ZCCHC4 EIF3I RPLP2 GPN1 SENP3 SSBP1 MAPK8 NSFL1C FBXL5 ANAPC15 SDHB POLR2E ZNHIT3 FOCAD OSBPL1A USP54 INO80E USP5 B4GALT3 XRCC6 PA2G4 STRN4 TPRA1 TFE3 TXN2 MYBBP1A ATP5PF MLLT6 SLC25A39 ATP6V0B TK1

Column: ncomms13347-s2.xlsx-Affected_in_mESCs-Unnamed_4
Genes (9): SEPTIN9 AGL PDE4DIP EPB41L5 AHNAK PARD3 LCK USP34 METTL17
